Paper: PMC11462706
Gene lists read by software from the paper's tables and supplementary files (Rummagene). Names were converted to human gene symbols, whatever the organism studied; row order is not kept.

Column: 13046_2024_3203_MOESM1_ESM.docx-1-Gene_name
Genes (11): PPARA ACOX1 CPT2 ACSL1 ACADM GAPDH CPT1B EHHADH CPT1A PPARGC1A ACOT1

Column: 13046_2024_3203_MOESM1_ESM.docx-5-Gene_name
Genes (13): RPS4X TIA1 RTCB CTSZ ZMPSTE24 ACAT1 SRPRB PIP PDHB DAZAP1 SLC3A2 ETFA ATP5PD
